Paper: PMC5592859
Gene lists read by software from the paper's tables and supplementary files (Rummagene). Names were converted to human gene symbols, whatever the organism studied; row order is not kept.

Column: ijo-51-04-1104.nxml--Gene_symbol
Caption: SERP1 (Fig. 6B), and was one of significantly co-expressed genes with SERP1 (Pearson =0.63) (**Table I**)  Co-expression genes with SERP1 from cBioPortal databaseSSR3XBP1SEC61A1HDLBPIMPA2SLC33A1PABPC4RAB3DMYCLOSTCP4HBTMEM125COPB2MSRB1LRRC59SRPRBPPCSERP44SND1PRDX4PDIA5PDIA6NOMO3DNAJB11
Genes (24): SRPRB, SEC61A1, HDLBP, SSR3, PPCS, SND1, TMEM125, OSTC, LRRC59, ERP44, RAB3D, SLC33A1, PRDX4, NOMO3, PDIA5, MYCL, DNAJB11, PABPC4, MSRB1, COPB2, P4HB, PDIA6, IMPA2, XBP1
